Source: Rummagene, which extracts columns of genes from supplementary tables. Genes are given as human symbols even where the study used another organism, and not in the table's order.

Genes (24): ABL1 ARHGAP10 CD244 CTTN DBNL ERBB2 HCLS1 KIT LCK MET MYO1F NLRP12 PDLIM7 PLCG1 PLCG2 PTPN6 SH3BP2 SH3KBP1 TF TNKS2 VAV1 VAV2 VAV3 YWHAQ
Column: gdz-2025-0005-0001-542703.nxml-Table_1-Name

Paper: PMC11842026
